Paper: PMC13607295
Source: Rummagene, which extracts columns of genes from supplementary tables. Genes are given as human symbols even where the study used another organism, and not in the table's order.

Column: v1.xml-Table_3-Kinase
Genes (9): AURKA, AURKB, CDK7, CDK9, EIF2AK3, NEK2, PLK1, SGK1, TBK1
